Paper: PMC10901357
Gene lists read by software from the paper's tables and supplementary files (Rummagene). Names were converted to human gene symbols, whatever the organism studied; row order is not kept.

Column: pone.0298053.s005.xlsx-Sheet-Table_S5_Details_of_STs_phylogroups_AMR_ARGs_and_VAGs_pattern_for_MDR_E_coli_isolated_from_pet_dogs
Genes (53): ANPEP B3GAT1 CD14 CD19 CD22 CD24 CD27 CD28 CD33 CD34 CD36 CD37 CD38 CD40 CD44 CD46 CD47 CD48 CD52 CD53 CD55 CD58 CD59 CD63 CD68 CD69 CD70 CD72 CD74 CEACAM8 CR1 CR2 DPP4 ENTPD1 FCER2 FCGR1A FUT4 ICAM1 ICAM3 ITGA2B ITGAV ITGB1 ITGB2 ITGB3 MME NCAM1 NT5E PECAM1 PTPRC SELP SPN TFRC TNFRSF8

Column: pone.0298053.s007.xlsx-Sheet1-Unnamed_6
Genes (103): ANPEP B3GAT1 C5AR1 CD101 CD109 CD14 CD19 CD22 CD24 CD27 CD28 CD33 CD34 CD36 CD37 CD38 CD40 CD44 CD46 CD47 CD48 CD52 CD53 CD55 CD58 CD59 CD63 CD68 CD69 CD70 CD72 CD74 CD80 CD81 CD82 CD83 CD84 CD86 CD93 CD96 CD99 CEACAM8 CR1 CR2 CSF1R CSF2RA CSF2RB CSF3R CXCR1 DPP4 ENTPD1 FAS FCAR FCER2 FCGR1A FLT3 FUT4 ICAM1 ICAM2 ICAM3 IFNGR1 IL2RB IL2RG IL3RA IL4R IL5RA IL6R IL6ST IL7R IL9R ITGA2B ITGAE ITGAV ITGB1 ITGB2 ITGB3 ITGB4 KIT KLRD1 LIFR LILRA5 LRP1 MME MPL NCAM1 NECTIN1 NECTIN2 NECTIN3 NT5E PECAM1 PLAUR PROM1 PTPRC SELP SEMA4D SEMA7A SLC44A1 SPN TFRC THY1 TNFRSF4 TNFRSF8 VCAM1
